Source: Rummagene, which extracts columns of genes from supplementary tables. Genes are given as human symbols even where the study used another organism, and not in the table's order.

Genes (7): AMD1, ELP1, GC, HEXA, PAEP, PC, PPRC1
Column: TPG2-17-e20444-s002.xlsx-S_Table_6-Unnamed_4

Paper: PMC12807423
